Paper: PMC8632037
Source: Rummagene, which extracts columns of genes from supplementary tables. Genes are given as human symbols even where the study used another organism, and not in the table's order.

Column: Table2.DOCX-0-Genes; fphar-12-756259.nxml--Genes
Caption: Click here for additional data file
Genes (6): VEGFA, NR3C2, MMP9, IL6, GAPDH, SRC
